Gene lists read by software from the paper's tables and supplementary files (Rummagene). Names were converted to human gene symbols, whatever the organism studied; row order is not kept.

Genes (16): NCOA1 SRF PAF1 ERBB3 COX6C COX7C TOP1 ETS1 TTI1 YARS1 ITGAV INO80 AHSA1 ATF4 UBE2S EEF1B2
Column: JIR2020-1025857.nxml--Gene
Caption: this PPI network, sixteen genes with degrees > 10 were found as key genes (**Table 3**)  Sixteen genes with degrees < 10 in the protein-protein interaction network of the differentially expressed genesETS1AHSA1TOP1NCOA1PAF1SRFYARSINO80ITGAVATF4COX6CCOX7CEEF1B2UBE2STTI1ERBB3

Genes (120): TTYH1 ZNF205 DOCK3 EEF1B2 C1QTNF5 TRARG1 LHFPL5 C5orf22 H3C12 ITGAV SEMA4D THUMPD1 DLG4 LDLR PTH2 CATSPERZ CCDC88A YARS1 EDEM1 ATF4 SRP68 TMEM14C MRPL30 AMH COX6C PRSS33 OR1L3 NUDC RNF182 MOAP1 VMA21 SEC11C CAP1 ROMO1 KLRC4 BICRA PI4KB PFKL PACSIN2 PHTF2 OXT FMC1 ZBTB32 GPR137B OTOF BAZ2A FETUB COX7C AVP CACTIN LSM8 CHAT GPR20 SPSB4 TTI1 GFRA3 LSM6 LRRC57 NOMO1 MCEE CRACR2B IFNAR2 NDUFB1 POGK NKX2-3 TOP1 AGAP3 PAF1 GPER1 FTHL17 RNF141 NCOA1 GARS1 C1orf122 HSPB9 ACTL8 PIM2 COXFA4 ADAMTSL5 TNFRSF1B PRB3 SPEM2 POTEM SLC25A25 CEP170B HTR1B TMEM165 INA ZNFX1 UBE2S OLFML2B AHSA1 TSPAN4 ERBB3 ADAMTS13 COG7 LYRM9 RNF113B INO80 CNIH2 SRF PRR15 CD59 CXCL5 H4C12 ACAP1 LARGE2 GGACT PDCD1 UQCR11 SELENOH USP5 ETS1 TOGARAM2 CLEC3B ASB2 PRRT1 ARHGEF6 GPR150 GPR142
Column: 1025857.f1.docx-0-Gene
Caption: Supplementary Table 1: the list of all differentially expressed genes. Supplementary Table 2: the top five targeted genes regulated by miRNA. Supplementary Table 3: the top five targeted genes regulated by transcription factor  Click here for additional data file

Genes (5): POTEM LDLR IFNAR2 SRF BAZ2A
Column: 1025857.f1.docx-1-Gene

Genes (5): ETS1 TSPAN4 SLC25A25 SRF CD59
Column: 1025857.f1.docx-2-Gene

Paper: PMC7559223
